Paper: PMC9628896
Source: Rummagene, which extracts columns of genes from supplementary tables. Genes are given as human symbols even where the study used another organism, and not in the table's order.

Column: jmb-32-6-718.pdf-0-Unnamed_1
Genes (10): CDC20, MKI67, CCNB1, CEP55, PCLAF, CCNA2, FOXM1, UBE2C, CENPF, PBK

Column: jmb-32-6-718.pdf-0-Unnamed_2
Genes (11): BUB1B, ASPM, CENPF, CCNA2, CDC6, MCC, TPX2, CCNB2, NUF2, CCNB1, CDC45

Column: jmb-32-6-718.pdf-0-Unnamed_3; jmb-32-6-718.pdf-0-Unnamed_5
Genes (10): TOP2A, BUB1B, UBE2C, CCNB1, CDC20, CDC6, CCNB2, KIF2C, CCNA2, CENPE

Column: jmb-32-6-718.pdf-0-Unnamed_4
Genes (10): NCAPH, AURKA, CENPF, GINS2, OIP5, MYBL2, CCNB1, ASPM, CDC6, TRIP13
